Paper: PMC8429832
Source: Rummagene, which extracts columns of genes from supplementary tables. Genes are given as human symbols even where the study used another organism, and not in the table's order.

Column: fendo-12-732726.nxml--sPLA
Caption: alterations in fatty acid oxidation, or other mechanisms involved in insulin signaling and obesity (**Table 1**)  Metabolic roles of sPLA2 isoformsPLA2G1BPLA2G2APLA2G2DPLA2G2EPLA2G5PLA2G10PLA2G12B
Genes (7): PLA2G12B, PLA2G10, PLA2G2E, PLA2G2D, PLA2G5, PLA2G1B, PLA2G2A
